Paper: PMC9975109
Gene lists read by software from the paper's tables and supplementary files (Rummagene). Names were converted to human gene symbols, whatever the organism studied; row order is not kept.

Column: mmc2.xls-TableS1-VeltenSign-CellIDextrac-Unnamed_1
Caption: used an automated cell annotation method, Cell-ID,25 and 16 different BM HSPC reference signatures (**Table S1**)  Table S1. Top 200 genes for the 16 BM HSPC reference signatures extracted with the Cell-ID method (p < 0.01) using the dataset from Velten et al.,28 related to Figure 2
Genes (199): HLA-E, PLOD2, ANGPT1, ZSCAN18, LRP10, GSTM2, ST6GALNAC6, TESPA1, NUDT17, GCHFR, CLIC2, LAPTM4B, CYTL1, SLC37A3, SSBP2, INSIG1, F2RL1, RGL2, TMEM98, CARMIL1, FAM110A, PRR5, PIM1, IL11RA, SCAMP2, ERG, NRIP1, CHRM3, SKAP1, MARCHF2, MLLT3, HHEX, ZNF287, SERPINB6, NDN, CNST, PTGS1, SCARF1, MPPED2, ATP1B1, IDS, STMN3, APOL1, ETS2, EIF4EBP3, RNF11, BMERB1, DIPK1B, TRIM68, SCYL3, PIK3IP1, PIAS3, C1orf21, PDGFD, TAGAP, SYPL1, SLC25A30, COL5A1, RHOC, CAVIN1, CA5B, EHD2, AASS, GNA15, TSPYL2, ZFYVE21, ARHGEF6, IL27RA, ALPP, PNMA1, PPM1H, SEPTIN5, GNG10, ADGRG6, PTPN13, HTR1F, CYB5R1, RAB8B, PRKCH, DAPK1, CDH9, EID2B, GSTO2, RTKN, CRELD1, C3orf80, BEX5, GATM, ME3, PLS3, ITGA5, SLC16A7, CCDC175, AFTPH, TRO, ABCB1, ELK3, PLEKHO2, FHL1, SYT11, DNASE2, AVP, DOK4, MPI, ARHGEF3, REC8, ENO2, SHFL, GBP4, MAP4K2, SELENOP, CEMIP2, HINT3, ZNF521, LDOC1, GSN, BEX2, MAGED2, CLDN15, DDX60, YPEL3, DYTN, KIAA1191, SOD2, NPR3, ADGRG1, MBOAT7, HSPA1A, ICAM3, SERPING1, SERINC1, DEPP1, GIMAP7, FER1L6, BST2, CALN1, L3HYPDH, MMRN1, GUCY1B1, HEMGN, TRIM61, TM4SF1, MECOM, GCSAML, CYB561, PDK2, MTURN, TNFRSF14, CD164, ELMO1, DEF6, TBXAS1, MEIS1, MPL, ACSL1, UBQLN2, HDAC5, BTBD3, LPCAT2, SAT2, HOXB2, IFITM3, INPP4B, ACBD4, DDO, CRHBP, MDK, CDADC1, NT5C3B, SULT1C4, MAMSTR, BNIP3L, ATP2C1, LRRC70, CSRP1, PCDH9, GUCY1A1, AVPR1B, ITGA9, MYCT1, EGLN3, PRAF2, CHST13, FLI1, LYSMD2, F2R, SARM1, LDAF1, AGBL3, LRP6, CTSF, PRKG2, TTC9C, TMEM91, NDRG2, ZBTB20, SOCS2, STAC, SALL2

Column: mmc2.xls-TableS1-VeltenSign-CellIDextrac-Unnamed_2
Genes (192): SLC35B3, TCF4, PLCB4, ACY3, TNFSF4, OSBPL3, PAM, PHGDH, PDLIM2, CNNM4, TNFSF13, ADORA2A, DGKA, DDIT4, HOXA9, CMTM7, CA11, IL12RB1, DET1, HOPX, PARP9, WFS1, NUDT7, CARMIL2, MYD88, DPEP2, VNN2, HOXA5, ZKSCAN4, TTC24, NOS3, PRSS3, VSIR, ARVCF, CD300A, RCSD1, PARP16, LSP1, LRRC25, SLC43A2, CLDND2, ADGRG5, HSF2BP, IFI44L, TNFRSF10C, TP53I11, CALHM2, TRAF3IP3, UBTD2, ADA, DHTKD1, NLRP1, FLT3, KCNK17, PXDN, SMIM24, IFT70A, LZTFL1, ITM2C, SPNS3, ADGRE2, TRAF5, RASGEF1A, CORO1A, PROM1, HLX, MMP2, PRSS1, STAG3, IGFBP6, PLK2, PALLD, JAKMIP2, SCHIP1, SERPINH1, SH3TC1, LILRA2, SASH3, SLC2A5, LRRC26, TNFSF8, SNX10, ARAP2, HAAO, SATB1, NUDT8, TBC1D10C, CEACAM21, SPINK2, PRAM1, HOXA6, PLPP6, VNN1, TMEM135, CD200, PARP3, EPHB6, SLA2, ITGAL, STN1, GNG11, SDK2, ARMC7, SMAD1, RHOF, RAB11FIP4, SLC38A1, GPRC5C, LAT2, FUT7, GIMAP6, NEGR1, NOTCH1, ALDH2, LGALS3BP, ACP5, RAD51D, BCAS4, BIN1, SORBS3, ATP6V0E2, TMEM25, NEK6, HOXA7, TFAP2E, TRIM47, DYNLT2B, TMIGD2, GPRIN3, CYFIP2, SH2D3C, GRAMD1C, B3GNT8, CD52, GBP2, ZNF674, NME9, CASP1, PLCH1, MORN4, PRR7, STAP1, IL17D, BCL2L10, SGPL1, TSPAN7, MPZL3, NINJ1, DENND1C, CYTH4, AKAP7, SEC61A2, GLIPR1, CMTM1, TMEM273, SLC12A7, HHAT, PORCN, FAM161B, GSTA4, GALNT4, ZNF836, GNAI1, COBLL1, S100Z, EMP1, ZNF174, TBXA2R, SACK1G, ARHGAP25, RPS6KA2, NCALD, EFNA1, DUSP6, CAPG, PTPRCAP, JHY, ZNF334, DOCK1, CHRDL1, MTA3, RGL1, GBP1, APOA1, NAV2, MZB1, PFKFB2, SIRT2, IFT140, RETREG1, SLC8B1, DENND6B

Column: mmc2.xls-TableS1-VeltenSign-CellIDextrac-Unnamed_3
Genes (193): ZNF608, TMEM116, UBASH3B, FRMD4A, HHAT, TAF13, PCOLCE, CRLF2, CD22, MN1, STK17A, KLHL25, NCALD, ELL3, KIF17, RETREG1, PRX, SLC38A1, ZBTB6, MME, UBE2E2, PMAIP1, CYTH4, RNF38, CYTIP, NKD2, PAPLN, ARL4C, ABCG2, IFT57, UMODL1, SOWAHD, SIDT1, LAMB1, TERT, FCMR, TRH, ADGRG5, ZCCHC7, MDFIC, AOX1, TTYH3, SDK2, HS3ST3B1, PAM, ATP8B2, AGBL2, RDH5, BLK, DEPDC7, TESK1, SH3TC1, ADA, KIAA0040, PTPRD, RILPL1, LIME1, ID3, GSDME, CCDC141, CDKN2D, EBF1, LY96, FAM219A, NCF1, NIBAN3, PLA2R1, CD79B, CYGB, SH2D1A, SLC23A1, CNR2, PDGFC, PDE9A, SLC30A4, SMAGP, SPOCK2, TSPAN7, ZAP70, TNFSF8, CCR7, HLX, ARL5C, RGS1, KCNK17, CAMK2D, SH2D3C, GPR132, CLEC14A, SLC22A23, VPREB1, PALD1, CRACR2B, PLXDC1, ISG20, TMCC1, IL17RE, HLA-DOB, SATB1, BACH2, DCBLD1, PDE4B, PIK3AP1, LAT2, MTA3, DNTT, ST6GALNAC2, PAG1, LY9, LDLRAD4, NAA30, CSRNP1, SOCS1, ATP1A3, FGD6, TNFAIP3, ZNF286A, PVRIG, PPP3CC, ZC3H12B, SCRG1, GIMAP8, EVL, MMP11, BCLAF3, SH3BP5, CD19, OSBPL3, ITGB7, GPR150, JCHAIN, IL7R, ACP5, ZNF624, CD96, GARRE1, PRKD2, CLEC2D, BLNK, RASD1, NHLRC4, ITGAL, MED13L, TLE1, ZNF189, TNF, CARD11, MEF2A, GAS7, CASTOR1, ZNF582, ACY3, PRKCE, P2RY14, DUSP4, RARB, MZB1, CLIP2, GPR171, CD79A, MOB3B, HVCN1, DDIT4, TTC24, AGO2, CYP3A5, NEGR1, LRRC26, CLNK, SERPINF2, COBL, ST3GAL5, CYFIP2, STK17B, HHIP, LPXN, LTB, TP53I11, SLC43A2, GPR19, FUT7, STAP1, TCP11L2, TMEM200A, B3GALT4, RAPGEF5, CD72, SYNE1, RUFY3, LITAF, NPC1, SERPINF1, TMEM161B

Column: mmc2.xls-TableS1-VeltenSign-CellIDextrac-Unnamed_4
Genes (191): ORAI3, ANPEP, TAP1, LUZP1, MRPL10, PPFIBP1, ABHD17B, SIAE, DDX28, PRR3, LTA4H, GBP2, NFKBIE, IL12A, JAKMIP2, CD200, EEF1AKMT1, SCHIP1, RBM4B, NR6A1, TRAF3IP3, LSP1, TNFSF4, TMEM134, PIK3R1, SAMD10, SASH3, TAOK3, SLC35F2, GPX7, TRDMT1, ACSF2, SYTL1, TMEM204, SPINK2, HSD17B11, DNAAF4, ARVCF, APOA1, TOR1AIP2, ASB3, P2RY8, TMEM63A, HERC6, TNFRSF1A, SDSL, FLT3, ADGRE2, GYPC, GLIPR1L1, FCHO1, CRYGD, CALHM6, CNN2, CPNE1, RAB3D, TBC1D10C, FAM216A, AP3S1, AKR1A1, GIMAP6, FAM234B, LYG2, JAM3, LIPT2, ZKSCAN4, NUDT7, PRR33, ATP6V1B2, RTP4, PYGL, PLEKHA5, CERCAM, DHX58, ZNF425, SWSAP1, CALCOCO2, ZSCAN2, PADI3, ARL9, MVB12B, MYO5C, POMT1, ARHGAP9, RCSD1, ETHE1, HDIP1, EGLN1, LAT2, XAF1, GBP1, GLIPR1, FBXO6, VWDE, RMND1, SMIM3, KRT18, FHL3, PTPRCAP, DUSP10, ZP3, NAALADL1, TNFSF13B, RALA, HDHD5, PBXIP1, CLDN10, TMEM254, ZNF852, HAAO, CD34, HIBADH, TMEM42, SELL, RNF170, ECHDC3, IFT140, SLC27A1, FAM184B, STIMATE, TMIGD2, SGPL1, CDH2, C10orf95, PROM1, KYAT1, UFSP1, TMEM106A, DPPA4, EDEM2, PRAM1, MBOAT7, ZNF630, DAGLB, SCML4, HENMT1, JAK3, CACNA1C, IGFBP7, CSF3R, CD27, KLF10, NCSTN, EMP1, GMDS, PDK1, CAMK2G, FAM180B, PHAF1, APOL1, GRAMD1C, SPATC1L, JUP, BPNT1, TMEM25, ZNF677, RGL4, ACOX3, CD99, ARMH1, RRP1B, POLR3D, ZNF34, KICS2, BCL2A1, RBFOX2, CASP1, MAPKAPK3, VIPAS39, OCLN, HSH2D, NOB1, ZKSCAN7, SNAI3, DNMT3A, IRF1, CDH26, CD52, MZB1, TMEM205, HDHD2, SMPD1, RNF125, DYNLT5, SMIM24, SERPINH1, EDARADD, CD244, TIGD1, C1QTNF4, SLC25A26

Column: mmc2.xls-TableS1-VeltenSign-CellIDextrac-Unnamed_5
Genes (198): ATAD5, TAF5, AIF1L, DYNC2I2, MNS1, RFC4, POLA2, GPR174, KNTC1, RMI2, SPATA33, H2AC21, ERCC6L, MDH1B, CHEK2, XRCC2, TCEAL5, MAD2L1, ASF1B, BRCA1, MND1, SPARC, TEDC1, TIAM1, CDC25A, AADAT, ZWINT, NEIL3, CCDC150, SKA3, KIF15, DBF4B, DDB2, GINS1, CHEK1, NCAPH2, GINS3, PMEL, KHK, FSD1, TRAIP, DDIAS, ZGRF1, POLQ, RFC5, ACOT7, PCLAF, MTBP, SMC2, BRME1, ZWILCH, STOX1, CENPQ, RAD54L, C21orf58, SKP2, WDHD1, PRTFDC1, CENPK, MYBL2, CCDC167, CENPL, PTPDC1, FANCB, B3GLCT, FANCG, TEX30, CCDC15, CPNE7, PRODH, CDC7, ESCO2, HSD17B6, ENPP6, TMEM106C, TCF19, CEP78, ALDH7A1, ZNF534, SHMT1, DONSON, DERL3, EZH2, EFCAB5, DDX11, CLGN, NCAPG2, LIG1, RFC3, VSIG10, SPDL1, MFGE8, PKMYT1, AS3MT, DIAPH3, HROB, LCTL, OIP5, B3GNT9, C4orf46, RAD54B, RAD18, DNA2, BRCA2, EME1, H1-1, TIMELESS, RNASEH2A, UBE2T, GGH, ZNF93, RMI1, DTYMK, EEPD1, CCDC34, CENPO, PXMP2, ZNF695, CBR3, CENPH, CENPP, POLD1, STIL, PDE1B, USP37, PLK4, AUNIP, FSTL1, SYCE1L, PARPBP, POGLUT2, CENPM, GINS4, FAM111B, ORC6, KHDC1, HAUS8, H1-5, ACAT2, FANCI, GALNT12, CIP2A, PHGDH, CDCA5, RIBC2, CENPU, STS, FIRRM, ORC1, SPC25, SLC25A10, RBBP8, AMOT, DPYSL4, CHTF18, SGO1, ERI2, DSN1, SLC29A1, POC1A, TEDC2, TRIP13, SNRNP25, TICRR, ZNF530, LMNB1, CENPW, PSMC3IP, ANKRD7, SYN1, H2AC13, CDCA4, MCM3, SPAG5, ABHD3, DHFR, OAS3, PAQR4, SHCBP1, ZNF443, FBXO5, DMC1, NCAPG, TONSL, TK1, CENPN, BARD1, CHAF1A, SYCE2, SLFN13, CD83, MCM10, NRM, SKA1, FANCD2, HIRIP3, SPC24, TMEM97

Column: mmc2.xls-TableS1-VeltenSign-CellIDextrac-Unnamed_6
Genes (196): LY75, BTBD2, UGGT1, TMED8, MRC2, RYBP, GNAQ, CLEC12A, ZBTB5, CSNK1G2, MYO5A, ECPAS, RNF187, TRIP12, CPA3, BCL2, ARID1B, TSPOAP1, TBC1D16, FBXO45, ZNF787, SRGN, EDEM3, AGTPBP1, CD33, HDGF, FASN, DOCK11, TLE4, SOS2, SLC36A1, TCFL5, ANKS6, SP1, CEP83, RUNX1, LHX4, ABCA2, CHMP4B, RAB27A, SPPL3, MAZ, MED13, REXO1, IGLL1, ABL2, RHOQ, HCST, LRRK1, EMILIN2, SERTAD2, NT5DC3, WDR82, TENT5A, PLAC8, RAB3GAP2, TNFSF13B, FAM107B, CPD, ZFYVE16, GRK2, FAM227A, CCNYL1, NPIPB5, BRI3BP, ABL1, NPIPB3, NAPG, AGAP6, ZFP91, LRRC8C, TIAL1, IL17RA, MAP3K1, CNNM3, TOP1MT, MLLT1, ANKRD11, LARP1, KIAA2013, MAP3K8, ZNF516, CCNY, SERPINB8, TBC1D2B, UBE2E1, PIKFYVE, GOLGA4, DENND11, MYO1F, RAD23B, MIER3, PLCB1, IRF2BP2, FYCO1, TAP2, ZBED3, SLAIN1, MED13L, TRIM28, GOLGA8M, DENND3, WDR26, YY2, DNAJC5, CCDC73, SYNC, HIRA, RFLNB, RPS6KA3, PLEKHM2, ASCL2, HAVCR2, RBM33, GALNT1, NUFIP2, UBN2, HIP1, MDN1, DLG1, PABPC3, FAM120A, MAP2K2, ERO1B, LPGAT1, SACS, FRAT2, TSHZ1, H1-10, XYLT1, ARHGAP26, MNT, CD81, KLF16, URI1, ZBTB44, UTP20, NANOS1, MEGF8, ATP8B4, PDXP, SLC38A4, GRAMD4, UBXN6, IPO7, SRM, GALNT3, ARHGEF18, SYNJ1, TTC7A, CEBPA, RNASE2, NDRG1, HYOU1, KCNE3, FLNA, CLMB, SLC2A4RG, ALMS1, IREB2, BEND6, ZNF609, NFKB1, GNB1, NKG7, DRC8, FNDC3B, CUL3, CAPNS1, DIAPH2, MYCBP2, KHSRP, STK38L, CDV3, TRPM7, FBXW7, MPO, DNAJC21, STRN, DVL1, ADGRA3, IL6R, MARCHF9, CHD3, SMG1, MKNK2, ZDHHC17, TRIM25, TSLIG3B, NEXN, NFE2L1, STRN3, MARVELD1, UPF1, AGO4, BCR

Column: mmc2.xls-TableS1-VeltenSign-CellIDextrac-Unnamed_7
Genes (194): PLPPR3, ADGRG3, MAPKAPK2, MAP2K2, PDE4D, P2RY13, MAP1B, HAL, GCNA, NXF3, TENT5A, FAM193B, FAM107B, NOCT, CRYGS, HEG1, GIGYF1, FGFR1, RIN1, SP1, ARHGEF11, CTSG, TSHR, MS4A3, NECTIN1, BTBD6, DUSP16, ADM5, CEBPE, TECPR2, TP73, C6orf52, PADI2, RFX8, LYST, INPP5A, SLC31A2, RGCC, DNAJC5, TMEM217, NCR3LG1, DGKG, KCNAB3, PABPC3, IRS2, AGO4, P2RY2, ABHD17C, CBX4, THBS4, SPNS2, GHRL, CLPTM1L, PTCH2, EPCIP, HRH2, ELANE, TENT4B, FNDC10, RNASE2, PPP1R27, GRAMD1B, CITED4, ERO1B, KCNJ9, RNASE3, CLEC12A, KCNE3, SUCNR1, RAB44, CENPB, CST7, INCENP, CELA1, FNDC3B, LATS2, SNX22, ITPRIPL2, ZMIZ2, MLLT1, PPP1R37, CASK, CEBPD, FUT4, LSM11, SLC22A4, MTARC1, PRR22, STAR, CCDC78, AP1S3, FCGR1A, AZU1, SLC26A8, AP5B1, SLC38A4, BRICD5, SRGN, NPFF, NACC1, GFI1, RGS3, CORO2A, HSD17B13, PKP2, SIGLEC12, ZZEF1, SPRED1, KCNG2, IGFBP2, MARVELD1, TNRC18, PRRT4, ALYREF, NTSR1, NDRG1, TRIM6, TSPOAP1, MAMDC4, SRSF12, ADA2, CKMT2, BEND6, MYO15B, CD81, UGT3A2, TLR4, MYH3, SERPINB10, LSM14B, CEBPA, ADNP2, ARHGAP32, CCDC154, HGF, PRPF19, SLC36A1, CFD, SLC16A4, ANKRD18A, HEATR3, F13A1, MPO, B4GALT5, DRC2, SLC15A2, SLC22A15, DOP1A, ANO7, NFE2L1, SLPI, CPA3, SLC1A3, DCUN1D3, CMIP, PHC2, HOMER3, LRP3, MRC2, WHRN, PXYLP1, TRIM16, DUS1L, CSGALNACT1, HYOU1, RAB42, CLEC5A, CLMB, NRIP3, MROH6, ZNF704, CSTA, COL23A1, UBXN6, KBTBD11, JADE3, PPARGC1B, FCSK, HIPK1, EPG5, MUC1, MATN4, GPT2, HDAC4, PRTN3, SELENON, MORN3, DOP1B, ABL1, SIRPB2, NUTM2G, PLEKHG6, RFPL1, LPO

Column: mmc2.xls-TableS1-VeltenSign-CellIDextrac-Unnamed_8
Genes (195): ZMAT1, TSPOAP1, FBRSL1, PXYLP1, SLC22A4, PDE4D, ZBTB34, AZU1, ANKRD18A, THBS4, STAR, PPARGC1B, LPO, P2RY2, MARCHF1, PIKFYVE, ABL1, MARVELD1, KCNJ9, GPT2, CFD, ELANE, SRGN, AGO4, HOMER3, SLC36A1, PPP1R27, MROH6, CRYGS, TAP2, IL1RAP, CLPTM1L, GCNA, RGS3, MPO, HRH2, MRC2, DOP1B, NPFF, LYST, SIGLEC12, RNASE3, CENPB, PROK2, CNNM3, RGCC, NANOS1, SUCNR1, IPO7, PPP1R37, KCNE3, GIGYF1, CEBPE, PZP, ADNP2, MAMDC4, PRR22, IGSF10, KHSRP, EMC10, HIPK1, KCNAB1, ITPRIPL2, CLMB, ALYREF, PRTN3, IRS2, AP5B1, INPP5A, UBP1, TMEM170B, ZBTB10, MYO15B, LYZ, UBXN6, NTSR1, DENND3, RNF169, CTSG, TLR4, SLC1A3, CEBPA, PTCH2, F13A1, PLEKHA2, PRPF19, FGFR1, KCNG2, SIRPB2, TRIM66, CD81, NOCT, DNAJC5, CCDC154, DESI1, TRIM6, PABPC3, DIAPH2, CEBPD, NCR3LG1, DUSP16, SLC38A4, KIAA0930, NUTM2G, HYOU1, ARID3A, CSTA, ERO1B, CPD, DNAJC21, CCDC78, RHOQ, LSM14B, SLC31A2, KBTBD11, ARHGAP26, HAL, SPNS2, DOP1A, CELA1, SLPI, SLC4A7, ADM5, ABHD17C, FNDC3B, ZZEF1, MAP2K2, GHRL, B4GALT5, NDRG1, DUS1L, ZNF704, FUT4, ARHGAP32, NACC1, PLPPR3, FCGR1A, P2RY13, A2M, SLC15A2, FOSL2, NFE2L1, BRI3BP, MS4A3, CST7, WDR49, COL23A1, MYH3, CORO2A, HGF, LRP3, NF1, HDAC4, PRRT4, CITED4, SERPINB10, DENND4A, LSM11, TRIO, DNAH11, SLC26A8, ZNF487, TSHR, FAM107B, CLEC12A, CBX4, RNASE2, TENT5A, FN1, PKP2, SEMA4G, SELENON, SLC22A15, NRIP3, CFAP44, GOLGA8N, HEATR3, TLR2, SLC16A4, SPRED1, SERPINB8, UGT3A2, F2RL2, IGFBP2, CPA3, RFX8, DGKG, MTARC1, RAB44, TENT4B, EMILIN2, CLEC5A, MLLT1, QSER1, URI1

Column: mmc2.xls-TableS1-VeltenSign-CellIDextrac-Unnamed_9
Genes (195): FAM168A, SIRPB2, PDE3B, ADM5, MTARC1, LONRF3, SIGLEC12, CEBPD, SERPINB10, FOSL2, TMTC2, SERPINB2, KLF4, BIK, SFMBT2, TLR4, TYROBP, ARHGAP26, FOSB, HDAC4, CITED4, ITIH4, AKT1, SAMHD1, NCR3LG1, TYMP, RBKS, MFSD2A, GAS7, MAFK, LRP8, ADAP1, CFAP53, CD93, IGSF6, IL17RA, ACP3, SLC3A1, CAPN3, ITGA7, GOLGA8N, F13A1, SYNE3, ADRB2, NRG4, IL10RA, COL8A2, CC2D2A, RAB44, PTPRJ, HSPA12B, B3GNT7, RHOU, ZNF710, NCF2, OTULINL, MCC, RASSF4, ASPHD2, SERPINB8, TNFAIP2, FGL2, RGCC, TREM1, P2RY2, IL13RA1, CSF2RA, SETD7, ABHD17C, TMEM170B, COL23A1, CSF1R, CLEC12B, KIAA0930, MBD2, CNTNAP1, TRPM2, ACP4, OSCAR, BCL2, SLC31A2, HTRA3, CPM, JUN, IGSF10, MS4A6A, AP1S3, HRH2, WDFY3, TTYH2, RFX8, PALM2AKAP2, PDZK1, LPO, MNDA, LAYN, RAPGEF1, NRXN2, SERPINI2, GRIP1, NT5DC2, CMTM4, CFD, LYZ, MAPKAPK2, RNASE2, GPR18, PLPPR3, EGR1, HAL, CACNA2D3, ANXA2, PRH2, LRRC8C, CLTCL1, MEF2D, ZXDC, PADI2, OLFML2B, MAP4K4, MS4A7, TRIO, NPFF, NETO2, DLG4, FGD2, KLHDC7B, RAB11FIP1, CRIP3, HNMT, LY86, CTSK, SLC1A3, SETD1B, C1QL3, KCTD12, UBE2M, SLC22A15, LRP3, PLB1, MEGF9, NUTM2G, FRAT1, FAM107B, TSPOAP1, MPO, AK4, CSTA, IL6R, STAB1, MTMR11, TIMP2, ITGAX, PRTN3, EID3, PRPF19, NAIP, RAB31, LYST, UBP1, WDR49, ITPRIPL2, VASH1, FBXO41, CD48, KCNE5, ATP11A, TIFAB, FASN, GPR65, UPK3A, TLR2, TMT1B, B4GALT2, LGALS1, TRIB1, NDRG1, SLC8A1, NEURL4, ALDH1L2, SH2B3, ZBTB10, DNAH11, HCK, IQCE, NFAM1, SAMD15, GOLGA8O, CTSH, RBM47, FCER1G, PRKCD, CIMAP1B, DGKG, COLGALT2

Column: mmc2.xls-TableS1-VeltenSign-CellIDextrac-Unnamed_10
Genes (196): KCNA5, FUT7, PREX1, CSF2RA, BCL2, SLC7A6, RPS6KA4, AZIN2, ANXA2, GPR65, UGCG, NIBAN3, AUTS2, IGF2R, P2RY14, PCED1B, ZCCHC24, TBC1D8, LIME1, CCR2, NPC1, TINAGL1, ADRB2, ABHD15, PRDM1, IL3RA, FXYD7, HS3ST1, AXL, SIT1, COBL, CCDC50, SAMHD1, ZFAT, CARD11, FAM81A, IRF8, MTMR1, SERINC2, CYTH4, MAPKAPK2, CRLF2, ZSCAN20, CD300LB, RUNX2, SMPD3, C12orf75, KCTD5, IRF7, ADGRG5, C5orf34, SLC7A5, PLPP1, SEL1L3, IGLL5, RUBCNL, CD68, PARP8, CD2AP, ESPL1, ZDHHC17, IRF4, KYNU, DIPK1A, ID2, RNASE6, PIK3AP1, MPEG1, AHNAK2, SERPINF1, LILRB4, BCL6, CLEC4A, SLC23A1, PTPRS, CD300C, CCR1, CRIP1, HERPUD1, RBM47, LIMD1, ZNRF2, ZNF407, CDKN2D, CTRL, BTLA, PLD4, CYBB, RAP2A, OSBPL11, HEG1, IDH3A, S100B, BLNK, BCAR3, BAIAP2, PTPRE, LPXN, TIGAR, FCER1G, MCOLN2, PAG1, NGFR, FAM111B, TRAF4, FBXO45, KCTD19, SULF2, PTGR1, FRMD5, PBX4, C19orf84, PLP2, TNXB, ST14, MAP1A, E2F2, RUFY3, CACNB4, SHD, ABHD12B, ARL4C, KNL1, PALD1, MS4A4A, TGFBI, EML5, NOSTRIN, TLR10, LRRC36, TERT, DTX4, AFF3, ST6GALNAC4, TNFRSF21, COBLL1, FGD2, FMN1, CXorf65, LILRA4, SMIM14, CUZD1, ALOX5AP, CTSH, SCT, SIGLEC14, GPR160, APP, TLR7, ADAM19, LGALS1, CHPF, PLVAP, IGFLR1, TGFBR2, KMO, CEP112, TAF5L, GRAMD1B, SIGLEC6, FZD3, FBP1, PPP1R16B, CD180, WDFY4, GPM6B, KIF24, IQSEC2, H4C8, CORO6, KIF17, GPR183, MYO1E, DIAPH3, HLA-DMB, RASD1, TIFAB, SHCBP1, SDK2, SFMBT2, RCAN1, TNNI2, CEP55, JCHAIN, C11orf24, LY9, ZNF280C, CIB2, SLC15A4, SIGLEC5, S100A10, E2F7, LGMN, TEP1, CD86, TUBB6

Column: mmc2.xls-TableS1-VeltenSign-CellIDextrac-Unnamed_11
Genes (198): CCDC15, PRKAR2B, XRCC2, BLVRB, EPOR, RUMY2, MCM10, RHEBL1, ARHGAP11A, KNSTRN, POLA2, MBOAT2, DPYSL4, DCLRE1A, CHAC2, TFR2, CD320, RFC3, ERCC6L, MTSS1, ITGA2B, RAD54B, ORC6, ATP7B, CCNA2, CENPW, ABCB6, FBLN2, SKA1, ZWINT, CCDC150, H2AX, RUMY4, SPDL1, SLC30A6, TPM1, CTPS1, LRRC2, MLH1, NUP62CL, SPAG5, TK1, CEP152, HBS1L, CDCA5, PARPBP, NET1, ZDHHC2, TMEM97, SPC24, PBK, ZGRF1, CENPN, POLQ, ZWILCH, SUV39H2, APOBEC3B, COCH, DAAM1, NCAPG, CEP72, OIP5, HAT1, CPB1, RMI1, KLF11, CXADR, FIRRM, C1QTNF9B, KIF15, PLIN2, IL7, CHEK2, SASS6, H1-5, STRADB, HBD, POC1A, ORC1, SLFN13, CENPK, PKMYT1, SGO1, PRTFDC1, AMMECR1, TRAIP, GDPD1, CTNNAL1, GATA1, HYAL3, CENPQ, GINS1, ELOVL6, ESCO2, MELK, FECH, HOMER2, ANKLE1, ZNF695, SLC16A10, MINPP1, DLC1, EZH2, GLRB, SERPINE2, CPOX, HAUS8, HROB, HIGD1A, BRME1, SLC25A15, VRK1, DHRS3, CDKN2C, HMGB3, CDC42EP4, SGO2, PRC1, FKBP1B, MDH1B, STIL, MAD2L1, PCLAF, NCAPH, SPC25, DYNC2I2, DEPDC1B, LRR1, DONSON, SGPP1, DNAJC9, FAM149B1, MTFR2, RFC4, SLC27A2, PLS1, NPL, NECAB1, DDIAS, BUB1B, TMEM237, PDLIM1, FANCG, MPC2, BRCA2, ERI2, CDC25A, STOX1, DMTN, SACK1D, FANCI, DNAJC6, KIF4A, MND1, XK, LHFPL6, MYH10, DSN1, STEAP3, TMOD1, DTYMK, KCTD15, TRIP13, FHL2, NCAPG2, ANKRD9, WEE1, CDCA4, ECE1, FANCD2, TUBA1C, HPDL, CENPM, KPNA2, SMC2, SKA3, MYBL2, BORA, P2RX5, TDP1, CNRIP1, MACIR, KNL1, AUNIP, TIMELESS, CENPU, UBE2T, ASF1B, KLF1, PLK4, ZNF443, KCNK5, NEMP1, CENPL, LYAR, MTHFD2, POLE2, CCNB1

Column: mmc2.xls-TableS1-VeltenSign-CellIDextrac-Unnamed_12
Genes (199): EPSTI1, ICAM5, DNAJC6, ZNF555, LRWD1, CCDC181, VSTM1, KCNH2, SYNGR3, GALR3, TNFRSF25, SMIM5, ISOC1, POMGNT2, IRF6, SIRAL2, NFIA, YPEL4, FAM171A1, TFR2, COL14A1, CD320, MTHFD2, FBLN2, PCYT2, KCTD15, STEAP3, DLGAP2, SGPP2, RHOBTB3, GALNT10, SLC2A14, MTSS1, P2RX5, CDC42BPA, DPP10, WIPF3, SPTA1, PLEKHG1, ABCB6, METTL27, DLC1, ZDHHC2, MPC2, GJA4, MICAL2, MPST, ARHGEF12, ZNF385D, MTCL1, DDI2, LCN2, MFSD2B, KCTD21, ADAMTS3, ABCC5, RMDN2, CD38, ANK1, BBS5, ITGB4, SEC14L2, HMBS, DENND10, AMMECR1, ATP7B, PRKAR2B, PTRH1, LGALS12, ZFP36L1, PMP22, GATA1, NIBAN2, FOSL1, LRRC75B, MACIR, LCA5, PANK1, RYR3, FHL2, HBS1L, CRACD, CNRIP1, LMNA, ACOT4, NECAB1, IL7, LEF1, RIPOR3, SLC2A1, FADS3, CPB1, SLC27A2, LXN, KLF11, FECH, MYC, PLIN2, HBQ1, NMNAT3, KLHL35, PIERCE2, CD40LG, FN3K, PLS1, SUCLG2, TENT5C, TAL1, SLC25A15, HSPB6, SERPINE2, PPP1R14A, SULT1A3, PPARD, TTLL10, CNNM2, GAS2L1, SH3PXD2A, SEMA4C, HDAC7, SCPEP1, LDB1, RNASE1, TST, NEDD4L, BLVRB, PSEN2, LRRC2, CASP3, VWCE, GBGT1, SULT1A2, MAOA, PKIG, TRIB2, RBPMS2, ST6GALNAC1, ICAM4, HYAL3, RCL1, TMOD1, RGS16, CRYM, ANKRD9, B9D1, SMIM10, ALAD, CTNNBL1, RFX7, EPOR, LDLRAD3, AMHR2, KCNK5, CSF2RB, AK1, INKA2, ITGA2B, ZBTB49, ECE1, XK, KEL, FZD5, SPTBN2, TIMP1, APOC1, PNMT, SMYD5, PDZD8, GNG2, VKORC1L1, MINPP1, TPM1, TNFRSF12A, NUP62CL, PIP5K1B, HBD, CHST2, CXADR, DHRS3, RNF157, ELOVL6, KLF1, STRADB, SMIM1, AGTR1, HDHD3, COL6A5, GRK4, CSF1, SLC14A1, SACK1D, SGPP1, DEGS2, GDPD1, LHFPL6, MYO16, TPCN2, NPL, AKR1C1

Column: mmc2.xls-TableS1-VeltenSign-CellIDextrac-Unnamed_13
Genes (199): HOOK1, RGS16, RPS6KL1, ABCB6, SLC25A21, CD320, SELENBP1, DDI2, SCPEP1, CTSL, FAM89A, TSPAN6, SMIM1, EPOR, HBD, DLGAP2, MYL4, TLCD4, LRRC2, SLC2A14, PC, EPCAM, AK8, MTCL1, SEC14L2, TST, PCYT2, RBPMS2, NECAB1, FAM178B, JAZF1, MAOA, SPESP1, LAT, P2RY1, XK, UBXN10, SUCLG2, NEDD4L, PPT2, PNPO, YPEL4, TMOD1, KLHL27, GAL, CA2, PBK, CHAC2, TUBB2A, NUP62CL, GRTP1, AKR1C1, BCL2L11, CXADR, BBC3, CNRIP1, PDK3, MITF, ACHE, SEMA4C, EPB42, HBA1, IL40, RHAG, RNF157, SPR, NIBAN2, CNKSR3, BLVRB, LMNA, EPN2, KCNK5, GPR155, DCLRE1A, DPP10, PTGER3, REXO2, FZD5, PKLR, CA1, FHL2, AFAP1L1, SMIM10, APOL4, C16orf95, C1orf198, TNFRSF25, CA3, FECH, ELOVL6, FXYD3, ERMAP, MINDY4, ADAMTS14, MINDY3, KBTBD12, CTTN, HOMER2, COCH, SIRAL2, KCNH2, ADD2, SLC2A4, GAD1, PMP22, HSPB6, APOC1, TICAM2, RCL1, SPTBN2, RFESD, LRG1, CDH1, ITGB4, N4BP3, HBB, TFR2, G0S2, KLHL35, CHST2, PPP1R14A, MGAT3, APOBEC3B, HSD3B7, CDC42BPA, ARHGEF37, ANK1, AMMECR1, FAM171A1, LTBP2, GBGT1, AK1, FN3K, CCNE1, METTL27, HMBS, NPL, ANKRD9, RARRES1, HBA2, IRF6, NDFIP2, PNMT, MFSD2B, SGPP1, HBQ1, NMU, AHSP, SACK1D, DNAJA4, STEAP3, SULT1A3, MBOAT2, KEL, ECE1, NFIA, B9D1, LANCL3, AGFG2, TNFAIP6, COL6A5, SMIM5, UBASH3A, HCN3, CNOT12, ALAS2, A4GALT, CD36, SPTA1, CLCN4, CDC42EP4, RHCE, KLF1, TRIB2, SLC10A4, SLC25A15, FKBP1B, APOE, PLIN2, ATP7B, ATP1B2, ST6GALNAC1, CSF1, YBX2, ACOT4, TGM2, GPT, SGMS2, EPHB4, LEF1, FUT1, RAB3IL1, CYP2E1, WIPF3, VPS50, RCN3, HES6, AK7, CCND1

Column: mmc2.xls-TableS1-VeltenSign-CellIDextrac-Unnamed_14
Genes (198): DFFB, ATP6V0A2, PSTPIP2, WDR35, DKK1, DNAJC6, TIMP3, SLC44A5, ZDHHC2, CRYM, CPB1, ARHGEF12, PKIG, PACC1, HOXB4, PRKG1, ACKR2, TNFRSF19, CDC42EP3, TMBIM1, NMNAT3, COG6, TNFAIP8, ZNF385D, MACIR, SLC40A1, BMP2K, CCDC13, MPP7, HPGDS, GATA1, CTNNBL1, CDC42BPB, SLC44A1, HSDL1, RAP1B, MICAL2, ADRA2A, PTK2, CKM, PRKCQ, GUCY1B1, P3H4, ABCC4, CKB, LGALSL, SLC37A1, TC2N, TPST1, INKA2, AIFM3, STXBP5, SLC9A9, PRKN, DCST1, LRRFIP2, UBR1, BANK1, DAAM1, KIFAP3, ZMYND8, STRIP2, VCL, AOAH, SEPTIN11, TREML2, PTGS1, PLXDC2, CETP, TGFB1, LANCL3, PDLIM1, EFHC2, GJA4, NUDT13, PDLIM5, ICAM5, RSU1, GCSAML, GATA2, EHD3, ITGA2B, NET1, SEMA3C, MED12L, CD84, RAMP1, ADORA2B, GLB1L, SLC9B1, WFDC1, RASGRP3, CYSLTR2, SLC9A1, TEK, AKAP19, VANGL1, NME8, SPNS1, FANK1, NID2, SVOPL, CD9, DEPTOR, NLK, STXBP6, RAB38, ARHGAP6, ARMC8, GAB3, SLA2, SPAG8, DMTN, ADCY6, KCNK5, RNF130, RGS18, SLC18A2, SESTD1, KCNK6, TSLIG3A, MAP3K5, RIPOR3, MLLT11, PGAP4, IL1B, PRKAR2B, OGG1, ALOX12, SOD2, QTMAN, TTC7B, ZBTB16, ZNF517, TCEANC, TAL1, TRPC6, SELP, PDZD8, TPM1, LCN2, INO80C, TOR4A, MINPP1, HYAL3, PBX1, FBN1, PLEK, MYLK, USP35, PIP5K1B, ING5, DLC1, CRACD, ST6GAL2, FERMT3, STARD8, GP1BA, AMHR2, KCTD21, ARRB1, DHRS3, ILK, MPIG6B, FHL2, GAS2L1, GMPR, ARHGAP18, ACVR1, ABHD4, ITPKA, ASAP2, CITED2, GRK4, C21orf91, CPLANE2, CIB3, DTD1, ST8SIA6, SH3BGRL2, KBTBD8, KCNMB3, FCER1A, PCYT1B, KLHL13, STAM, F2RL3, MMEL1, LEPR, RASA3, VWF, GP1BB, GTF2E1, LIMS1, HACD1, NFIB, CAMK1, ACTR8

Column: mmc2.xls-TableS1-VeltenSign-CellIDextrac-Unnamed_15
Genes (200): TPSD1, SLC10A5, ANGPT2, SKI, NTNG2, SLC24A3, KLF8, MYPOP, PLD1, PLCB3, PAPSS2, ADAP1, NIBAN1, CACHD1, SLC2A10, DHRS9, SLC7A7, GCN1, PAOX, CDK19, ANG, MAN1C1, ERVFRD-1, HELZ2, SLC3A1, MIDN, LTBP1, VEGFA, RGS2, SEMA3C, EVI5, APOBEC2, TTLL7, OXER1, ZSWIM9, CRYGS, TPSB2, ADGRG2, SLC9A8, PRR12, SPATS2L, OSM, FAM151B, LRRC4, CKAP4, PEAK3, FER, TADA2B, MYH11, ZC3H12A, HIGD1B, SLC4A8, CLC, KCTD1, FSD1L, CXCL3, ATP10D, SNTB2, ARSG, EXD3, BACE2, HS6ST1, DNAI7, TTC27, NFIL3, SAP25, CORO6, CERKL, NT5DC2, JDP2, FOXJ1, ZCCHC24, PPP1R3D, GPR75, MITF, DND1, KDM6B, ZBTB32, NTRK1, SYCP2, NR4A1, LGALS12, BICC1, KRT1, IFFO2, NPIPB11, DLG5, ITGB8, RENBP, HPGD, ECM2, CCDC9, ATMIN, PILRA, SRGAP3, NHLRC2, SYCP3, JOSD1, HIPK2, GPR27, AKAP12, CHN2, HDC, PRG2, SELENON, LMBRD2, AFF2, IQSEC1, AVIL, ACSM1, PROSER3, SLC2A6, RYR3, NPIPA1, TTC28, FSIP1, EXTL3, SYCP2L, GEN1, PLXNA3, CTNS, CES3, KLHL15, PNMA8B, PTGS2, NEK10, CDRT4, CAMSAP1, FAM227A, IER5, ALOX5AP, RAPGEF1, NNAT, EVI5L, ELK4, SYNGAP1, CRB1, ZBED6, TAB3, NDOR1, RUNX1, NMT2, QPCTL, NLK, ZNF853, APOBR, NDRG1, SYTL3, MS4A2, LY6K, AK7, NFIX, ZSWIM4, UBR4, SEPTIN8, WIPI1, TNIK, RAB27B, SIK1, ETS1, TPCN1, FICD, CSF2RB, SLC45A3, PPP1R12C, FILIP1L, DLEC1, ABHD5, METRNL, OGN, LMO4, ROM1, KATNIP, MTCL2, NEB, FZD7, MS4A3, SLC18A2, LTC4S, ZNF354C, ERN1, ENC1, TAF4, GYG2, TNFRSF19, TRAF1, ENPP3, KCNK6, TNFRSF6B, ARG2, ZHX3, ZNF609, RGS1, DNAH2, CKM, YJEFN3, FAM168A, TPSAB1, HGF, ALOX5
